Paper: PMC12219126
Source: Rummagene, which extracts columns of genes from supplementary tables. Genes are given as human symbols even where the study used another organism, and not in the table's order.

Column: 12944_2025_2651_MOESM3_ESM.docx-0-Marker
Genes (8): CD19 CD27 CD4 CD8A ITGA1 ITGAM ITGAX PTPRC
